Paper: PMC2918355
Gene lists read by software from the paper's tables and supplementary files (Rummagene). Names were converted to human gene symbols, whatever the organism studied; row order is not kept.

Column: cin-2010-139.nxml--Gene_symbol
Caption: high classification accuracy using this method under α = 0.8 (Results are presented in **Table 1**)  The seven hub genes identified in the breast cancer SAGE datasetCGI-41MGRN1MGC10067VG5QATF2CARD10PKD1-like
Genes (5): AGGF1, ATF2, CARD10, METTL25B, MGRN1
